Gene lists read by software from the paper's tables and supplementary files (Rummagene). Names were converted to human gene symbols, whatever the organism studied; row order is not kept.

Genes (28): GLI1, DHH, KIF27, IGF2, GLIS2, STK36, KIF7, SHH, PTCH2, GAS1, EPHA7, GLI4, SUFU, GLI3, DISP1, HHAT, GLIS1, MTSS1, HHIP, FOXM1, DISP2, SMO, GLI2, PTH1R, BTRC, PTCH1, SPP1, IHH
Column: bjc201255x1.doc-0-Symbols
Caption: Click here for additional data file

Genes (20): SPP1, STK36, MTSS1, DISP1, POSTN, EPHA7, GLI4, SHH, SMO, DISP2, BTRC, SUFU, GLI2, MPP2, HHAT, RAB23, GAS1, IHH, GLI1, PTCH2
Column: bjc201255x1.doc-0-Alternative_Symbols
Caption: Click here for additional data file

Paper: PMC3304423
